Paper: PMC12126241
Gene lists read by software from the paper's tables and supplementary files (Rummagene). Names were converted to human gene symbols, whatever the organism studied; row order is not kept.

Column: jci-135-184322-s135.pdf-1-Unnamed_0
Genes (6): IL1B, IL1RN, IL2, IL6, IL1A, MBL2
